Source: Rummagene, which extracts columns of genes from supplementary tables. Genes are given as human symbols even where the study used another organism, and not in the table's order.

Genes (15): GGTA1, TGM1, GAPDH, CXCL12, S1PR3, CD14, GBP2, CCL5, CCL2, TIMP1, S100A10, GFAP, B3GNT5, CD44, PTX3
Column: Data_Sheet_1.docx-0-Gene

Paper: PMC11133558
